Source: Rummagene, which extracts columns of genes from supplementary tables. Genes are given as human symbols even where the study used another organism, and not in the table's order.

Genes (11): ABCA1, BAMBI, GNMT, HMGCR, LDLR, NPC1, NPC2, PPARG, SREBF2, TGFB1, TNF
Column: pone.0192728.s005.xlsx-Ark1-Unnamed_0
Caption: Human NAFLD-NASH gene expression.Gene expression from the human NAFLD cohort.(XLSX)  Click here for additional data file

Paper: PMC5844539
